Gene lists read by software from the paper's tables and supplementary files (Rummagene). Names were converted to human gene symbols, whatever the organism studied; row order is not kept.

Genes (11): IGF1R, IGFBP7, GHRHR, IGF2BP3, IGF2, IGFBP5, GH1, IGFBP2, IGFBP6, IGF2BP1, IGFBP4
Column: 12864_2015_1782_MOESM6_ESM.xlsx-GH_IGF-Gene_Name

Genes (34): EIF5, EIF3D, EIF4G3, EEF1E1, EIF4E2, EIF4ENIF1, EIF2A, EIF3C, EIF2AK4, EIF3J, EIF4H, EIF2D, EIF3M, EIF3E, EIF3G, EIF3I, EIF3B, EIF3H, EIF4G1, EIF1B, EIF2S1, EIF5A, EIF3L, EIF3F, EIF2S3, EIF3K, EIF4EBP3, EIF2AK1, EIF6, EIF4G2, EIF5B, EIF4EBP2, EIF4E3, EIF3A
Column: 12864_2015_1782_MOESM6_ESM.xlsx-Initiation_factors-Gene_Name

Genes (51): CD9, CPNE3, CRK, MAP4K4, STAC3, ROCK2, FNBP1L, WHAMM, VCAM1, TNFSF12, ROCK1, PTGFR, PXN, LGALS3, TRAF3, MEF2A, RND3, B2M, MEF2C, ARHGAP26, MYF6, ITGB1, SP1, VCL, PLEKHO1, ARPC3, MSTN, FGF6, SULF2, ARPC2, CAPZB, ARPC5, PCNA, MYOG, NTN1, TRAF2, CAPZA2, MEF2B, MAPK7, SRF, ARPC4, NPNT, KLF2, PPARGC1B, MYOF, PTPN11, PTK2, CNN3, CD81, SULF1, KLF4
Column: 12864_2015_1782_MOESM6_ESM.xlsx-Myogenesis-Gene_Name

Genes (13): PIK3C3, PIK3R4, BECN1, PEX14, NAF1, LAMP2, ATG14, PEX3, RB1CC1, AUP1, WIPI1, ULK1, VPS8
Column: 12864_2015_1782_MOESM6_ESM.xlsx-Autophagy-Gene_Name

Genes (302): NFKBIZ, TRADD, DMAP1, ACP5, CCDC127, ANKRD13C, NPM3, ADA2, ABCG2, CALM2, TMEM186, ATG14, OGFR, EIF3I, SVIP, SYNC, WRAP53, ODC1, ZNRF2, FAAH2, RAB1A, HIP1, ATP6V1A, SEMA6D, ERI2, TRIP10, STAG2, PARP4, TRRAP, NKIRAS2, KYAT3, NBR1, LGALS8, ZMPSTE24, ABHD2, ZNF865, CTSL, FBXO31, FASTKD1, DNMT3B, AGPAT3, ATG4B, MAP3K4, PDE4DIP, DEDD2, BTBD6, EME1, ABCF3, INSR, MRE11, KSR1, KLHDC1, CCDC9B, MTMR3, ST3GAL6, NT5C3A, BRF1, RNF167, GRIN2C, NIFK, PTDSS1, SLC2A4RG, PRSS23, NUP43, STAT3, ARIH2, CCPG1, NUP62, STK11IP, MCCC1, WDR59, PCMTD1, TSC22D2, FXYD6, SLC16A12, NDEL1, LRP1, SAAL1, ZNF438, MITF, PHLDB1, MCF2L2, MOXD1, GLO1, HIRIP3, NAT10, UCP3, TIMM10B, GRIPAP1, BCCIP, DUSP1, ALG13, MRTO4, CCT7, HDLBP, PTK2, SMARCE1, SOBP, THAP2, ZFAND3, GTPBP2, VASN, ASB2, KMT2A, FZD6, GTF2A2, MGAM, PTPN11, VPS11, SLC44A2, FBXO25, ANK2, MED21, RHOT2, NEDD4L, CSTF1, KCNQ3, PLCD4, PIR, PINX1, MBTD1, PPM1L, KLHL40, RPS6KB1, UBE2Z, CPEB4, TRIM39, PHF23, SMYD5, RBM4, ZNF395, KLHL24, TRAPPC13, SURF6, CPT1A, USP10, SLC22A13, FOXP1, PIK3R4, ERCC8, TRIM37, PRDM9, C2CD3, HTRA1, HNRNPR, SPSB4, PAFAH1B1, CIB1, PNP, PMPCB, KLHL38, GOLT1B, MSI1, SLC49A4, ANKRD12, SAP130, EIF4G1, NUDT1, ANKLE2, RAPGEF2, RNF115, DAGLB, ATP9A, AOX1, LAMP1, LRG1, SLC38A7, NOL8, WIPI1, R3HDM2, TLN1, RNF31, SCYL3, DNAJB5, HNRNPA1, TSPAN8, ODF2, CCNYL1, PIN1, METTL13, MAK16, UCHL1, MPP1, DNAJB6, E2F3, PPM1D, PAPOLG, CCDC61, RNF166, GPAA1, LMBR1L, SND1, SMTNL2, GYG1, APLP2, MYOM1, PSMA7, KLHL33, PUM3, SMC1A, PPT2, URB2, FBXO32, NENF, TP53INP2, KLF10, YWHAB, BID, TBL3, RPS25, DNAI1, CPVL, CYBB, PLIN2, MAST3, TCP11L2, GAA, RNASEH1, GAR1, NOSIP, NSMCE2, ATG13, BCL11A, UCP2, TNNI2, RBM22, DHRS9, PPAN, ATOSA, STOX2, CASTOR2, TMEM161B, SESN1, TRMT6, UNC45A, GTF2H2, RB1, CROT, ACTR1B, KATNB1, VEZT, THADA, DDX31, SSR2, MKNK2, SLC39A6, DRD2, GATD3, ZNF648, WDR55, DPH5, PNPLA8, SAT1, BLTP1, SF3A3, PPP5C, USP19, ATP6V0A1, CHORDC1, CCNG2, DDIT4L, VDR, ALPK3, MZT2A, FBL, PVALB, TFRC, CMYA5, RIOX1, ERCC4, FAM114A1, AVL9, KLHL20, TUBB3, FOXJ3, PNPLA7, CTTNBP2, ASB16, RPL32, CAPN3, ERC1, USPL1, ANTKMT, MAP3K15, PPP4R1, PPP2R5C, NFASC, MPHOSPH8, HARBI1, CAPRIN1, STXBP6, ARHGEF11, ASPA, DIS3L, ATG16L1, PDK2, SSB, DOCK5, CALCOCO1, CCDC59, CREBBP, PPP1R1B
Column: 12864_2015_1782_MOESM4_ESM.xlsx-edited_up_and_down_together-Human_Gene

Paper: PMC4521378
